Paper: PMC12661905
Source: Rummagene, which extracts columns of genes from supplementary tables. Genes are given as human symbols even where the study used another organism, and not in the table's order.

Column: ANCP-2025-3279688-s001.xlsx-Sheet_1-Gene
Genes (315): MDH2, SYK, NMT1, IGF2R, HSD17B10, VAMP8, CHI3L2, DUSP6, NT5C, ACP1, GSTP1, AKR1B1, ZBTB22, PPP2CA, PRMT6, PRPS1, CDC37, SAE1, ADH5, ATG4B, SLC25A5, NUCLEOLIN, PSMA5, MFNG, GNL3, RTN3, SLC40A1, UCHL5, AKR7A2, SRSF10, NENF, DPP7, CDA, IRS2, NCK1, NDUFB8, UCHL3, RHOB, PRMT1, NDUFA7, CRYZ, NDUFA9, VKORC1, GNE, NAPEPLD, BRD2, NDUFB5, PSMB7, PSMB10, FAM3C, CXCR3, ATRAID, GGCT, PECAM1, SEM1, PARP4, CDKN2C, KRT10, FNTA, TLR1, CCND3, PSME1, NDUFAF2, CD247, LTB, NDUFB2, MME, SNAP23, STN1, DGAT2, HDAC1, OPN3, COMT, BOLA3, AGA, TNFRSF1A, PYGL, BRD9, PRDX1, PSMB5, PTPN2, HPRT1, ARAF, SIGLEC5, PTGER2, DNMT1, GNPTG, CNPY4, EIF2B1, SBK1, NDUFA11, IL23A, RPS6KB2, KHSRP, DCK, CD93, SPOPL, PAK2, MAPKAPK5, CTBS, CDK4, PSMA3, TLR4, PSMB6, STAT4, P2RX1, KLHL22, PSMB4, FH, PTGES2, RPS27, AURKAIP1, PLEK, RPL13, ERP29, TUBG1, VEGFB, PSMA1, PSMA6, GALT, LGALS9, NDUFS8, ACADM, XBP1, NAE1, EIF3A, PSMA4, ADK, SLC25A6, TUBB, ALDH9A1, NUP62, ANPEP, FKBP11, POLA2, NDUFB11, CALM3, AIFM1, CD96, ICAM3, S100A10, SQSTM1, KLHL36, EZR, DDB1, ACAT1, PCNA, MAP4K1, EIF4E, KHDRBS1, LDHA, EBP, DIABLO, PTGS2, MT1F, RGS2, TIMP2, C1RL, TUBA1B, STK25, RARS1, DPYD, NDUFA1, SLAMF1, CTNNBL1, HSPA4, MGAM, PIGK, CSNK1E, RPSA, PSMD10, NDUFS3, PTBP1, MUTYH, HINT1, PAK1, ALAD, PSMB1, CRBN, CD48, RIOK2, NDUFB4, M6PR, CAMLG, LPAR5, PSMC5, PSME2, TDP2, PPA1, AK2, CXCR1, ITPA, TOB1, UQCRB, DNAJA1, PSMC3, APOBEC3G, UBE2N, CD3D, LRRK2, MED19, TGFA, PDHA1, GTF2B, HSP90AA1, RNPEP, LILRA5, EPRS1, HLA-DPA1, PPIA, PSMD8, RHEB, SUV39H1, RBMX, CDKN2D, SPHK2, PIN1, HSPA9, MFGE8, C5AR1, VCP, PSMC4, GAA, GPR18, PMVK, PPIH, TMEM9B, ADA, RPL10, ACAT2, RPS2, TASP1, MIF, DBI, VDAC3, LPIN1, HNRNPA1, NDUFA12, COPA, IL12RB1, TMEM97, ATF4, ICAM2, DDOST, TMED1, SRPRB, HSP90B1, RXRB, CD69, NDUFS7, NDUFB9, NDUFA3, CPD, MAN1B1, CEACAM1, RYK, MKNK1, F5, NDUFS4, ARRB1, RRAS2, CLCN7, SLC22A4, APAF1, ACTN1, CYBB, CD7, RIOK1, GLO1, ABCA1, NEDD8, CD52, VPS35, TMSB10, PSMD6, NDUFB7, CA5B, LTA, PSMD14, MGST3, PSMC2, PTMA, ATIC, NDUFAF4, PRMT3, KLHL20, CD81, ACYP2, KDM1A, NPM1, LPAR2, SSR2, DNAJB11, PSMB2, VDAC2, GAK, ACTN4, DUT, CYP20A1, NDUFS5, RASGRP1, SOD1, PDHB, IRAK3, PGLYRP1, APRT, FABP5, TNFRSF14, PSMC6, NME1, ACKR3, NDUFA8, CFL1, DERL1, MANF
